Paper: PMC3833184
Source: Rummagene, which extracts columns of genes from supplementary tables. Genes are given as human symbols even where the study used another organism, and not in the table's order.

Column: 1471-2148-13-251-S3.xls-Sheet1-ABL1_ABL2; 1471-2148-13-251-S4.xls-Sheet1-Gene_Name; 1471-2148-13-251-S1.xls-Sheet1-Gene_Name
Caption: Codon models of evolution were applied to the 52 gene families using CodeML [42,4**3**]  Additional file 3Lineage-specific CodeML (modelA) results for each gene family. The lineage tested, the estimated modelA, modelAnull and M1Neutral lnL values are given followed by the p-value and p-adj value for multiple testing for modelA vs modelAnull LRT and modelA vs model1Neutral LRT. A list of BEB positively selected sites with a PP > 0.90 are given for lineage-specific analysis for each of the genes analysed  Click here for file
Genes (48): ATM, ATRX, BLM, BRCA1, BRCA2, BRIP1, CBX1, CBX3, CBX5, DKC1, ERCC1, ERCC4, EXO1, FANCA, FANCB, FANCC, FANCD2, FANCE, FANCF, FANCI, FANCL, MLH1, MLH3, MRE11, MSH3, MUTYH, NBN, PALB2, PARP2, PCNA, PMS1, PMS2, RAD50, RAD51D, RB1, SLX4, SUV39H1, SUV39H2, TDG, TERF1, TERF2, TERT, TINF2, TREX1, WRN, XRCC3, XRCC5, XRCC6

Column: 1471-2148-13-251-S8.xls-Sheet1-Gene_Name
Caption: The most appropriate protein evolutionary model for each alignment was assessed using ModelGenerator v.**8**  Additional file 8Gene Trees for each gene family analysed  Click here for file
Genes (50): ANKRD17, ATM, ATRX, BLM, BRCA1, BRCA2, BRIP1, CBX1, CBX3, CBX5, DKC1, ERCC1, ERCC4, EXO1, FANCA, FANCB, FANCC, FANCD2, FANCE, FANCF, FANCI, FANCL, MLH1, MLH3, MRE11, MSH3, MUTYH, NBN, PALB2, PARP2, PCNA, PMS1, PMS2, RAD50, RAD51D, RB1, SLX4, SUV39H1, SUV39H2, TDG, TERF1, TERF2, TERT, TINF2, TNKS, TREX1, WRN, XRCC3, XRCC5, XRCC6
